Paper: PMC5719741
Source: Rummagene, which extracts columns of genes from supplementary tables. Genes are given as human symbols even where the study used another organism, and not in the table's order.

Column: 12920_2017_308_MOESM1_ESM.xlsx-suppl_tab_1_sig-gene
Caption: PD-L**1**  Gene list of 75 top up-regulated genes identified in a genome-wide transcriptome analysis across 22 cancer types. The list was obtained by filtering for genes harboring significant and at least 1.5-fold enhanced mRNA expression in tumors with PD-L1 gains across at least 6 cancer types. Pan-cancer p-values were calculated using Fisher’s method (* = significant, ** = significant after Bonferroni correction for 22,849 genes). The set of 75 genes was enriched for the chromosomal regions 9p13 to 9p24 (36 genes) as well as the biological processes ‘cell cycle’ (22 genes) and ‘immune system process’ (16 genes). (XLSX 34 kb)
Genes (71): SACK1D, DMAC1, GLDC, PLK1, NFIB, RUMY1, KANK1, HAUS6, FCGR3A, PLPP6, KIF2C, CDC37L1, CCL8, DMRT3, CDCA8, NUF2, APLN, AK3, ERMP1, RIC1, KIR2DL4, TTK, RUMY2, PLGRKT, NEIL3, SPC24, RUMY4, PSIP1, CDC20, RCL1, CENPI, KIF18B, CNTLN, ASPM, GBP5, TTC39B, KIF24, CXCL11, MELK, MTFR2, IFNG, CA9, CENPA, IFI44L, IDO1, CDKN2A, TROAP, KDM4C, PDCD1LG2, GTSE1, RANBP6, ARHGEF39, RFX3, BRD10, CENPF, CCDC171, UHRF2, CLSPN, TOMM5, CCL4, CD274, DEPDC1, GBP4, MYBL2, CXCL10, GLIS3, TPX2, JAK2, PUM3, ZNG1A, ADAMDEC1
